Paper: PMC10641150
Source: Rummagene, which extracts columns of genes from supplementary tables. Genes are given as human symbols even where the study used another organism, and not in the table's order.

Column: rbad091_supplementary_data.docx-0-Gene
Caption: as a housekeeping gene, the primer sequences required for the reaction are listed in **Supplementary Table S1**  Click here for additional data file
Genes (8): AKT1, BCL6, CDH1, CDH2, GAPDH, JUND, VEGFA, VIM
